Paper: PMC3392772
Gene lists read by software from the paper's tables and supplementary files (Rummagene). Names were converted to human gene symbols, whatever the organism studied; row order is not kept.

Column: scrt103-S2.DOCX-0-Primer
Caption: synthesized by using Superscript III (Invitrogen). The PCR primers are described in Additional file **2**  Additional file 2Table S1. PCR primers used to determine the presence of transcripts in NclFed1A that are predicted to be supportive of hESC cultures. Table S2. STR analysis with genotype copy number for allele 1 and 2. Table S3. The expression of pluripotency markers determined by FACs analysis after culture of four hESC lines for five passages on four different fibroblasts lines. Table S4. The expression of pluripotency markers determined by FACs analysis after culture of hESC lines for five passages on NclFed1A at P10, P15, P20, and P25  Click here for file
Genes (10): IGFBP3 FN1 ADAM33 GREM1 HAS2 GAPDH COL3A1 COL1A1 HSPG2 COL5A1
